Paper: PMC6904770
Gene lists read by software from the paper's tables and supplementary files (Rummagene). Names were converted to human gene symbols, whatever the organism studied; row order is not kept.

Column: main.nxml--Date; mmc2.docx-0-gene
Genes (8): IDH2, KRAS, MPL, NRAS, RUNX1, SRSF2, TET2, U2AF1

Column: mmc1.docx-0-Gene
Genes (29): ABL1, ASXL1, BRAF, CALR, CBL, CEBPA, CSF3R, DNMT3A, EZH2, FLT3, HRAS, IDH1, IDH2, JAK2, KIT, KRAS, MPL, NPM1, NRAS, PTPN11, RUNX1, SETBP1, SF3B1, SRSF2, TET2, TP53, U2AF1, WT1, ZRSR2
